Gene lists read by software from the paper's tables and supplementary files (Rummagene). Names were converted to human gene symbols, whatever the organism studied; row order is not kept.

Genes (359): PPM1A, TENT4B, DNAJC27, ELK4, SH3PXD2A, PAN2, SERBP1, EML1, USP28, NR2F2, ELL2, TNRC6B, HMGCR, CCND2, SOWAHC, CDV3, AGO2, ITGA6, FOXJ3, PRRG4, TBC1D17, SZRD1, MAP2K6, HEG1, BAG4, DNMT3A, TSPAN14, EREG, EPHB3, RACGAP1, ZNF275, RPRD1A, EFNB2, CPEB4, SLC22A7, DENND11, MIB1, BMPR2, GNB5, SCAMP5, ACTR2, MMP14, RGMB, TMEM64, CADM2, LCOR, PRKCA, PEG10, SLC29A2, SGTB, NOVA1, VPS53, NOL4L, SOCS6, AKAP11, OTUD4, STT3B, NRIP3, APP, ZDHHC17, NF2, PPP1R3B, CCNT1, ZBTB20, YAP1, ATXN7, EPHB2, FAM20C, APPL1, SERTAD2, CRLF3, ARID1B, EMSY, CHST1, SESN3, YOD1, NR4A3, NDEL1, TNPO1, DYNLT1, ACBD5, ARHGAP12, NEURL1B, CFL2, CHIC1, GOLGA8J, HBP1, BCL2L11, SUCO, REL, RPL15, SON, ACVR2A, FNIP1, AVL9, MYB, ELOVL5, E2F7, PGM2L1, FEM1B, SLC25A32, ENPP2, ATXN1, TGFBR1, COL4A5, KPNA1, CCDC71L, TMED5, TCF4, CKAP5, KANSL1, SAMD8, LPIN1, ZBTB34, POLQ, FGF1, TPRG1L, PIK3R1, FUT4, GSE1, UBXN2A, CYP1B1, KIAA0513, PHLPP2, YWHAQ, LHFPL2, BZW1, YIPF4, PPARGC1B, ARID4B, LSM11, CDC37L1, ACTG1, MTDH, LRATD2, CCNYL1, SLX4, TET3, PHACTR2, FBXO31, BTBD7, UGCG, C2orf42, XIAP, KLHL15, KRAS, SPRYD4, ETNK1, ZNFX1, LUZP1, DENND4B, NKIRAS1, CCNE1, RYBP, S100PBP, ITGB8, OTUD3, ADIPOR2, GOLGA3, FBXO48, ANKH, CDK16, WIPI2, KLHL28, PURA, PHTF2, DYNLL2, IQSEC1, NCOR2, CPEB3, TUSC2, MECP2, SHOC2, PHF13, RAP1B, PRRG1, ATG9A, GNB4, FOXP4, GRAMD1B, C2orf69, PPM1D, ZNF106, JAK1, PTPRJ, LBR, PKD2, TTPAL, CCNT2, USP37, IKZF2, YTHDC1, TGFBR3, SBNO1, PPIC, RAB10, FBXL3, MKNK2, PLAGL2, DCBLD2, SMAD2, NFIB, PPP1R37, UBE2V1, PTPN4, PLAG1, MMGT1, DORIP1, EPHA7, WEE1, SDHD, PLK2, EGR2, PDGFC, AAK1, MARCHF6, ENPP5, SH3BP5, NREP, OXR1, TBL1XR1, TENT5C, TAB3, ANKRD40, NR2C2, MED14, ATP7A, DCUN1D1, HAT1, WDR37, DAB2IP, SMURF1, ZNF805, CLDN1, SYNPO2L, DDHD1, MXD1, APBB2, TAOK1, DNAL1, CREB3L2, C21orf91, SLC27A4, B4GALT5, C11orf24, RORA, CHD9, MAFK, G3BP2, CABLES1, VPS4A, NASP, FOXO1, GOSR1, INO80D, LAMA2, SP1, ATL3, PHC3, DICER1, INSIG1, ANP32E, LONRF1, TP53, PEDS1-UBE2V1, ACTC1, C8orf58, CCDC6, TRIM32, PABIR2, EGLN3, RAB3B, PSKH1, GID4, SNCG, ANKRD33B, REST, TIAM1, TMEM135, ARHGAP35, SLC38A7, SLC12A5, BACE1, PPIF, CCND1, TRAF6, TSC1, ARIH1, KCNC4, ZFP36L1, AFF4, BCL2, GOLGA1, GLYR1, PER2, MKRN1, CADM1, IRF1, EIF5A2, NLGN4X, ROR1, KIF21A, VEGFA, CHEK1, MCOLN2, LDLR, RAP2A, EIF4G2, RPS6KA5, LPCAT1, VHL, TRIP12, KLF4, RND3, CACNA1C, NIBAN1, RUBCNL, CAMK2N2, DNAJB12, SMARCA5, PPP6C, BTG2, MASTL, SEMA6D, XRN1, PCMTD1, CREB1, FGF2, TADA2B, EED, GXYLT1, SPOCK2, HNRNPA3, SOCS5, PSPC1, RNF38, DMXL1, POLR3G, BRWD1, TMEM170A, EVI5, CELSR3, ENTPD4, RAB11FIP1, TMEM167A, PPP1R11, UQCRFS1, PPARGC1A, VCAN, SGK3, NUFIP2, N4BP2, ZNRF3, ABHD2, PDE1B, ELOVL6, TET2, FBRS, ZMYND11
Column: 40246_2023_504_MOESM1_ESM.xlsx-Supplemental_Table_S8-Unnamed_1
Caption: used to test the association between smoking (current versus never smokers [reference group]) and 59**1**  Additional file 1: Table S1. Provides the results for the multivariable linear regression analysis between current and never smokers; Table S2. Provides the results for the multivariable linear regression analysis between currentand former smokers; Table S3. Provides an overview of the miRNAs that are nominally associated in both current versus never and current versus former; Table S4. Provides the results for the multivariable linear regression analysis between currentand cessation time categories; Table S5. Provides the results for the linear regression analysis on cumulative effect of smoking; Table S6. Provides the clinical characteristics for the sample population in the lung cancer exploratory analysis; Table S7. Shows the results for the exploratory lung cancer incidence analysis; Table S8. Provides the list of target genes for the 41 smoking-miRNAs, and Table S9. Shows which target genes were previously identified in association with smoking status in GWAS, EWAS, or TWAS

Paper: PMC10331979
